Gene lists read by software from the paper's tables and supplementary files (Rummagene). Names were converted to human gene symbols, whatever the organism studied; row order is not kept.

Genes (6): VEGFA CXCR4 CD19 SCD MAP2K7 LCK
Column: 41375_2022_Article_1714.nxml--Target
Caption: agents in preclinical development and clinical testing are shown in Fig. 2 and Table **6**  Overview of clinical and preclinical evidence for anti-CNS leukemia effects of novel therapeutic agents [85, 86, 93, 95, 96, 100, 103, 105–108, 111, 113, 115, 119, 121, 124]CD19RafMEKLCKVEGFSCDMeningeal adhesion of leukemic cellsRibosomePI3KCXCR4

Paper: PMC9712093
